Paper: PMC13724830
Source: Rummagene, which extracts columns of genes from supplementary tables. Genes are given as human symbols even where the study used another organism, and not in the table's order.

Column: Supplementaryfile1.xlsx-Table_S1_ScreeningCollection-Unnamed_2
Genes (580): AADAT, ABCB1, ABCC8, ABL1, ACACA, ACE, ACHE, ACO1, ACSM1, ACVR1, ADA, ADAM17, ADCY6, ADH1A, ADK, ADORA1, ADORA2A, ADORA2B, ADORA3, ADRA1A, ADRA1D, ADRA2A, ADRA2B, ADRA2C, ADRB1, ADRB2, ADRB3, AGT, AGTR1, AHR, AKR1B1, AKR1C1, AKT1, ALDH2, ALDH3A2, ALK, ALKBH1, ALOX15, ALOX5, ALOX5AP, ANPEP, ANXA1, APC2, APEX1, APP, AR, ARF1, ASRGL1, ATG4A, ATM, ATP1A1, ATP2A1, ATP2A3, ATP4A, ATP5F1A, ATP6V1A, ATR, AURKA, AURKB, AVPR2, BACE1, BAX, BCL2, BDNF, BIRC5, BLM, BMPR1A, BRAF, BRD2, BRD4, BTK, CA1, CA2, CA7, CACNA1A, CACNA1B, CACNA1C, CACNA1G, CACNA1S, CACNA2D1, CALCRL, CALM1, CAMKK1, CAMKK2, CAPN1, CASP1, CASP3, CASR, CAT, CCKAR, CCKBR, CCL2, CCND1, CCR5, CDA, CDC25C, CDC42, CDC7, CDK1, CDK12, CDK2, CDK4, CDK6, CDK7, CDK9, CDKN1A, CDKN1B, CENPE, CERK, CERS1, CETP, CFTR, CHEK1, CHEK2, CHIA, CHRM1, CHRM2, CHRM3, CHRNA1, CHRNA2, CHRNA3, CHRNA4, CHRNA7, CLCN2, CLIC5, CLK4, CNGA1, CNR1, CNR2, COMT, CPA1, CPT1A, CRBN, CRY1, CSF1R, CSK, CSNK1E, CSNK2B, CTNNB1, CTSB, CTSK, CTSL, CXCR1, CXCR2, CXCR4, CYC1, CYP11B1, CYP17A1, CYP19A1, CYP2D6, CYP3A4, CYP51A1, CYSLTR1, CYTH1, DBH, DCTPP1, DDC, DDR1, DGAT1, DHCR7, DHFR, DHODH, DNMT1, DOT1L, DPEP1, DPP4, DPYD, DRD1, DRD2, DRD3, DRD4, DRD5, DYRK1A, EDNRA, EGFR, EGLN1, EHHADH, EHMT2, ELANE, ENPP2, EPB41L3, EPHX2, ERBB2, ERBB3, ERBB4, ERN1, ESR1, ESR2, ESRRA, EZH2, F10, F2, F2R, F2RL1, FAAH, FADS2, FAS, FASN, FBXO3, FCGR1A, FDPS, FFAR1, FGF2, FGFR1, FGFR3, FLI1, FLT1, FLT3, FLT4, FNTA, GAA, GABRA1, GABRG2, GALK1, GAPDH, GBF1, GCK, GCLC, GH1, GLRA1, GLS, GPI, GPR119, GPRC6A, GRIN1, GRIN2A, GRM1, GRM2, GRM5, GSK3B, GSR, GSTP1, GUCY1A2, H2AX, HADHB, HCAR2, HCN1, HCRTR1, HDAC1, HDAC2, HDAC6, HDAC8, HDC, HIF1A, HK2, HMGCR, HPD, HPGD, HPN, HPRT1, HRH1, HRH2, HSD11B1, HSP90AB1, HSPA2, HTR1A, HTR1B, HTR1D, HTR1F, HTR2A, HTR2B, HTR2C, HTR3A, HTR4, IDH1, IDH2, IDO1, IFNA1, IGF1R, IKBKB, IKBKE, IL10, IL12A, IL4, IMPA1, IMPDH2, INPPL1, IRAK1, ITK, JAK1, JAK2, JAK3, JARID2, KAT5, KCNH2, KCNJ8, KCNK3, KCNMA1, KCNQ2, KDM1A, KDM2A, KDM4E, KDM6A, KDR, KIF11, KIT, KLF4, KMT2A, L3MBTL3, LAP3, LCK, LIMK2, LPAR1, LRRK2, LYN, MAOA, MAOB, MAP2K1, MAP2K5, MAP3K14, MAP3K5, MAP3K7, MAP4K2, MAPK1, MAPK11, MAPK14, MAPK3, MAPK7, MAPK8, MAPK9, MAS1L, MCL1, MDM2, MDM4, MERTK, MET, METAP1, METAP2, MGLL, MGMT, MIF, MITF, MME, MMP1, MMP13, MMP2, MPC1, MPG, MPL, MPO, MSI1, MT-CO2, MTNR1A, MTOR, MTR, MUC5AC, MYC, MYH2, MYH7, MYLK, NAMPT, NDUFS7, NFE2L2, NFKB1, NISCH, NLRP3, NOS1, NOS2, NOTCH1, NPC1L1, NPY5R, NR1D1, NR1D2, NR1H3, NR1H4, NR1I2, NR1I3, NR3C1, NR3C2, NR5A1, NT5C2, NT5C3A, NT5E, NTRK3, NTSR2, NUCLEOLIN, ODC1, OPRD1, OPRK1, OPRL1, OPRM1, P2RX3, P2RX7, P2RY12, P4HB, PADI4, PAK1, PAK4, PARP1, PCK1, PCOLCE, PDE10A, PDE2A, PDE3A, PDE3B, PDE4A, PDE4B, PDE4D, PDE5A, PDGFRA, PDGFRB, PDK1, PDK2, PDPK1, PFKFB2, PGR, PIK3CA, PIK3CB, PIK3CD, PIK3CG, PIKFYVE, PIM1, PIM3, PKM, PKMYT1, PLA2G2A, PLA2G5, PLA2G7, PLAT, PLCG1, PLK1, PNLIP, POLA1, POLB, POLR2A, PON1, PORCN, PPARA, PPARD, PPARG, PPP1CA, PPP2CA, PPP3CC, PRKAA1, PRKACA, PRKAR2A, PRKCA, PRKCB, PRKCD, PRKDC, PRSS1, PSMD1, PTAFR, PTGDR, PTGDR2, PTGER1, PTGER2, PTGIS, PTGS1, PTGS2, PTK2, PTK6, PTP4A1, PTP4A3, PTPN11, PYGL, RAB7A, RAC1, RAF1, RARA, RARB, RARG, RDH12, REN, RET, RIPK1, ROCK1, ROCK2, RORB, RORC, RPLP0, RPS6KA1, RPS6KA3, RPS6KA5, RPS6KB1, RRM1, RXRA, RYR1, S1PR4, S1PR5, SCD, SCN10A, SCN1A, SCN2A, SCN5A, SCNN1A, SERPINE1, SGK1, SHH, SIGMAR1, SIRT1, SIRT2, SLC12A1, SLC12A3, SLC16A7, SLC18A2, SLC1A2, SLC22A7, SLC22A8, SLC25A20, SLC25A6, SLC2A4, SLC5A2, SLC6A1, SLC6A2, SLC6A3, SLC6A4, SLC6A9, SMO, SMPD2, SOAT1, SPHK1, SPHK2, SRC, SRD5A1, SSTR1, SSTR4, STAT3, STAT6, STING1, SYK, SYVN1, TACC3, TACR1, TACR2, TACR3, TAS1R3, TAS2R8, TBXA2R, TBXAS1, TDO2, TEK, TERT, TGFBR1, TGM2, TLR4, TLR7, TLR9, TMPRSS2, TNF, TNFRSF10B, TNK2, TNKS, TNNC1, TOP1, TOP2A, TOP2B, TP53, TPK1, TPO, TPT1, TRHR, TRIO, TRPA1, TRPC5, TRPM3, TRPV1, TRPV4, TSPO, TTK, TUBB, TXN, TXNRD1, TYK2, TYMS, TYR, UBA3, ULK1, USP10, USP2, VCAM1, VCP, VDR, VKORC1, WEE1, XDH, XIAP, XPO1, XYLT2, YAP1

Column: Supplementaryfile1.xlsx-Table_S3_MappedTargets-Unnamed_1
Genes (392): ABCB1, ABCB11, ABCC1, ABCC2, ABCC3, ABCC4, ABCG2, ACHE, ADA, ADAMTS4, ADGRL3, ADORA2A, ADORA3, ADRA1A, ADRA1B, ADRA1D, ADRA2A, ADRA2B, ADRA2C, ADRB1, ADRB2, ADRB3, AGTR1, AGTR2, AKR1B1, AKR1B10, AKT1, ALB, ALDH1A1, ALK, ALOX12, ALOX15, ALOX5, AOX1, APH1A, APH1B, APP, ATG4B, ATP2A3, ATP4A, ATP4B, AURKA, AURKB, BACE1, BCHE, BDNF, BLK, BLM, BRSK1, C5, CA1, CA12, CA14, CA2, CA3, CA4, CA5B, CA7, CA9, CACNA1C, CACNA1D, CACNA1F, CACNA1S, CACNG2, CAMK2D, CAMK2G, CAMLG, CASP1, CASP4, CASP5, CASP7, CCNB1, CCNB2, CCNB3, CD38, CDK1, CDK2, CDK5, CDK5R1, CHEK2, CHRM1, CHRM2, CHRM3, CHRM4, CHRM5, CHRNA4, CHRNA7, CHRNB2, CLK2, CLK4, CLU, CNR1, COMT, CREBBP, CRHR1, CSNK1A1, CSNK1D, CSNK2A1, CSNK2A2, CSNK2A3, CSNK2B, CYP17A1, CYP1A1, CYP1A2, CYP1B1, CYP27B1, CYP2B6, CYP2C19, CYP2C8, CYP2C9, CYP2D6, CYP2D7, CYP2J2, CYP3A4, CYP3A43, CYP3A5, CYP3A7, CYP51A1, DDIT4, DGKA, DHX34, DHX8, DPP4, DRD1, DRD2, DRD3, DRD4, DRD5, DYRK1A, EBP, ELANE, EPHX1, ESR1, ESR2, FASN, FCHSD1, FER, FGFR1, FKBP1A, FKBP1B, FKBP4, FLT3, FLT4, FPR1, FRK, FYN, GAA, GABRB3, GFER, GHSR, GLA, GLO1, GLRB, GMNN, GPER1, GPR35, GPRIN1, GRIK4, GRIK5, GRIN1, GRIN2A, GRIN2B, GRIN2C, GRIN2D, GRIN3A, GRIN3B, GRK4, GRK5, GSK3A, GSK3B, HDAC6, HIF1A, HIPK2, HIPK4, HLA-A, HPGD, HPRT1, HRH1, HRH2, HRH3, HRH4, HSD17B10, HSP90AA1, HTR1A, HTR1B, HTR1D, HTR1E, HTR1F, HTR2A, HTR2B, HTR2C, HTR3A, HTR3B, HTR3C, HTR3D, HTR3E, HTR4, HTR5A, HTR6, HTR7, HTT, IGF1R, INSR, IP6K2, IPMK, IRAK1, IRAK4, ITK, KCNA3, KCNH2, KCNIP1, KCNMB1, KCNT1, KDM1A, KDM4E, KDR, KMT2A, LCK, LMNA, LRRK2, LYN, MAOA, MAP3K20, MAP4K2, MAP4K4, MAP4K5, MAPK1, MAPK9, MAPT, MARK2, MARK3, MC1R, MINK1, MKNK1, MKNK2, MLNR, MMP12, MMP13, MMP2, MMP9, MRGPRX2, MT2A, MTOR, NCSTN, NEFM, NEK2, NEK4, NFKB1, NISCH, NOS1AP, NOX4, NPC1, NPSR1, NR1H3, NR1H4, NR1I2, NR1I3, NTRK1, NTRK2, NTRK3, OPRD1, OPRK1, OPRM1, PARP1, PDE10A, PDE11A, PDE2A, PDE3A, PDE4A, PDE4B, PDE4C, PDE4D, PDE5A, PDE6A, PDE6B, PDE6C, PDE6D, PDE6G, PDE6H, PDE7A, PDE7B, PDE8A, PGR, PHETA2, PHKG2, PHOSPHO1, PIM1, PIM3, PKM, PKN2, PLA2G1B, PLD1, PLD2, PLEKHH2, POLB, PPIA, PPIB, PPID, PPIF, PPP3CA, PPP3R2, PRKAA1, PRKD2, PRKD3, PRMT1, PRNP, PRUNE1, PSEN1, PSEN2, PSENEN, PSMB5, PTGS1, PTGS2, PTPRD, QPCT, RAB9A, RARB, RARG, RECQL, RET, RGS4, ROCK1, ROCK2, RPS6KA3, RPS6KB1, RPTOR, RYR1, SCN1A, SCN2A, SCN3A, SCN5A, SETD7, SGK2, SIGMAR1, SIRT6, SLC10A1, SLC18A2, SLC22A1, SLC22A2, SLC22A6, SLC22A8, SLC29A1, SLC29A4, SLC47A1, SLC47A2, SLC6A2, SLC6A3, SLC6A4, SLCO1B1, SLCO1B3, SLCO2B1, SLK, SMDT1, SMN1, SRC, STK17A, STK3, SYK, TACR1, TACR2, TAS2R14, TAS2R20, TBXA2R, TBXAS1, TDP1, THPO, TMEM97, TNKS, TNKS2, TOP2B, TP53, TRPA1, TRPM2, TRPM8, TRPV1, TRPV2, TRPV3, TSHR, TST, TTR, TYR, UGT1A10, UGT1A4, UGT1A6, UGT1A7, UGT1A8, UGT1A9, USP2, WDR5, XDH, YES1, ZNF423
